Source: Rummagene, which extracts columns of genes from supplementary tables. Genes are given as human symbols even where the study used another organism, and not in the table's order.

Genes (10): FGFR1 LETM2 ADGRA2 BRF2 LSM1 ERLIN2 STAR BAG4 PLPBP NSD3
Column: jcm-12-01711.nxml--Alternative_Names
Caption: located at the 8p11.23 locus are amplified in 11.5% to 17.7% of squamous NSCLCs (**Table 2**)  Genes at the 8p11.23 locus. Positions are according to human genome version GRCh38. The last column presents the number of samples in TCGA squamous lung cancer study with amplifications in each gene with percentage in parenthesesSPFH2FLJ14299, ZEPPO1PROSCGPR124TFIIIB50MGC333094E-BP1STARD1CASMSODDPPAPDC1B, HTPAPWHSC1L1SLC55A2CD331

Paper: PMC10002535
